Paper: PMC7351781
Gene lists read by software from the paper's tables and supplementary files (Rummagene). Names were converted to human gene symbols, whatever the organism studied; row order is not kept.

Column: 42003_2020_Article_1105.nxml--Gene
Caption: for each gene was assigned using the Fine-mapping Of CaUsal gene Sets (FOCUS) software7. CMTR**1**  Causal posterior probabilities for genes in 90%-credible sets for restless legs syndrome transcriptome-wide association study signalsPPP3R1SNRNP27AC019206.1TULP1ANKS1ABRPF3CMTR1RP1-153P14.5HOXB3PRPF6UCKL1STMN3
Genes (10): STMN3 UCKL1 CMTR1 TULP1 PRPF6 SNRNP27 ANKS1A HOXB3 PPP3R1 BRPF3

Column: 42003_2020_1105_MOESM3_ESM.xlsx-Sheet1-Unnamed_4
Caption: psychiatric traits such as worrier/anxious feelings, neuroticism, and nervous feelings (Supplementary Data 1 and **2**)  Supplementary Data 2
Genes (7): S100A2 DOCK7 ZGPAT IQCH MAP2K5 AAGAB RGS19

Column: 42003_2020_1105_MOESM4_ESM.xlsx-GWAS_ATLAS_PHEWAS-gene
Caption: statistics of the TWAS and full results of PheWAS are included in Supplementary Data **3**  Supplementary Data 3
Genes (22): DOCK7 AAGAB TAC1 CCDC148 SKOR1 KCTD9 GSTO1 IQCH S100A16 RGS19 MEIS1 TMEM87A DLX1 JAM2 PPP3R1 CMTR1 MAP2K5 S100A2 S100A3 ZGPAT SKAP1 S100A13

Column: 42003_2020_1105_MOESM4_ESM.xlsx-TWASHUB_PHEWAS-Trait
Caption: statistics of the TWAS and full results of PheWAS are included in Supplementary Data **3**  Supplementary Data 3
Genes (21): IQCH S100A16 AAGAB CCDC148 SKOR1 PPP3R1 MAP2K5 CMTR1 TMEM87A TAC1 S100A2 S100A3 SKAP1 DOCK7 MEIS1 ZGPAT KCTD9 JAM2 S100A13 GSTO1 RGS19
